Paper: PMC4931556
Source: Rummagene, which extracts columns of genes from supplementary tables. Genes are given as human symbols even where the study used another organism, and not in the table's order.

Column: EMBR-17-1029-s002.xlsx-Table_EV1-Septin
Caption: into four different homology groups, namely the SEPT2, SEPT3, SEPT6 and SEPT7 groups (Table **EV1**)  Table EV1  Click here for additional data file
Genes (12): SEPTIN1, SEPTIN10, SEPTIN11, SEPTIN12, SEPTIN14, SEPTIN3, SEPTIN4, SEPTIN5, SEPTIN6, SEPTIN7, SEPTIN8, SEPTIN9
